Source: Rummagene, which extracts columns of genes from supplementary tables. Genes are given as human symbols even where the study used another organism, and not in the table's order.

Genes (120): ADAM9, AHSG, ALB, ALG1, APLP2, APOA1, APOC3, APOE, ARSA, B2M, BSG, CANX, CD55, CDH1, CEACAM6, CKAP4, CLPTM1, CNPY3, CPD, CTSD, CUTA, DPM1, DUT, EPCAM, ERGIC2, ERLIN2, ERP44, F10, F11R, FAT1, FGA, FKBP10, FUS, GALNT2, GALNT3, GFPT1, GLG1, GNAS, GOLIM4, GPA33, GPC3, GRSF1, HEXA, HNF1A, HSP90B1, HSPA5, HSPG2, ICAM1, ITGB1, ITIH2, LAMB1, LAMB3, LAMC2, LAMP1, LDLR, LGALS3BP, LMAN1, LPP, LRP2, LRSAM1, LSR, MAGED2, MAN1A1, MAN1A2, MDK, MGAT1, MIA3, MINPP1, MOGS, MPI, MUC13, NDRG1, NENF, NUCB1, NUCB2, OGT, P4HA1, PDE4DIP, PDIA3, PDIA4, PDLIM1, PGM3, PLOD1, PLOD3, PLTP, POFUT2, POGLUT1, POGLUT3, PTBP1, QSOX2, RAB4B, RCN1, RPN2, SDF2L1, SDF4, SEC16A, SERINC3, SLC23A1, SLC2A1, SLC2A3, SLC2A5, SLC30A1, SLTM, SORCS2, SORT1, SPINT2, SPON1, SUMF2, SUN1, SUPT5H, SUSD2, SYNGR2, TFRC, TGOLN2, TMSB10, TNFRSF10A, TNFRSF10B, TOR1B, WDR1, XRCC1
Column: mmc3.xlsx-S7-Unnamed_9
Caption: Supporting Information 3

Genes (36): AHSG, ALB, APOA1, APOE, ARSA, BSG, CD55, CDH1, CKAP4, EPCAM, ERGIC2, FAT1, GPA33, HSP90B1, ITIH2, LMAN1, LRSAM1, MAGED2, MINPP1, MPI, NDRG1, OGT, PDIA3, PDIA4, PMM2, POGLUT1, SLC23A1, SLC2A1, SLC2A5, SORL1, ST6GAL1, SUSD2, TMEM201, TMSB10, TNFRSF10B, WDR1
Column: mmc3.xlsx-S8-Unnamed_9
Caption: Supporting Information 3

Genes (38): ADNP, ATF7, CC2D1A, CDC5L, CEBPG, CIC, ENO1, ERF, FOXA1, FOXK1, FOXP1, FOXP4, GATA6, GMEB2, GTF2I, HNF1A, HNF4A, MAZ, MECP2, PCBP1, PLSCR1, PRDM2, PURA, RELA, RXRA, SP3, STAT1, STAT2, TCF7L2, TFAM, TFE3, USF1, WIZ, YY1, ZBTB35, ZGPAT, ZNF574, ZNF787
Column: mmc3.xlsx-S9-Unnamed_9
Caption: Supporting Information 3

Genes (220): A4GNT, ABO, ALG1, ALG10, ALG10B, ALG11, ALG12, ALG13, ALG14, ALG1L2, ALG2, ALG3, ALG5, ALG6, ALG8, ALG9, AQP11, B3GALNT1, B3GALNT2, B3GALT1, B3GALT2, B3GALT4, B3GALT5, B3GALT6, B3GALT9, B3GAT1, B3GAT2, B3GAT3, B3GLCT, B3GNT2, B3GNT3, B3GNT4, B3GNT5, B3GNT6, B3GNT7, B3GNT8, B3GNT9, B4GALNT2, B4GALT1, B4GALT2, B4GALT3, B4GALT4, B4GALT5, B4GALT6, B4GALT7, B4GAT1, C1GALT1, C1GALT1C1, C1GALT1C1L, CHST4, COG3, COG7, CRPPA, DAD1, DDOST, DERL3, DHDDS, DOLK, DOLPP1, DPAGT1, DPM1, DPM2, DPM3, DPY19L1, DPY19L2, DPY19L3, DPY19L4, EDEM3, ENTPD5, EOGT, EXT1, EXT2, EXTL1, EXTL2, EXTL3, FKRP, FKTN, FUT1, FUT2, FUT3, FUT4, FUT5, FUT6, FUT7, FUT8, FUT9, GAL3ST1, GALNT1, GALNT10, GALNT11, GALNT12, GALNT13, GALNT14, GALNT15, GALNT16, GALNT17, GALNT18, GALNT2, GALNT3, GALNT4, GALNT5, GALNT6, GALNT7, GALNT8, GALNT9, GALNTL5, GALNTL6, GBGT1, GCNT1, GCNT2, GCNT3, GCNT4, GCNT7, GFPT1, GFPT2, GGTA1, GMPPB, GOLGA2, GORASP1, GXYLT1, GXYLT2, KRTCAP2, LARGE1, LARGE2, MAGT1, MAN1A1, MAN1A2, MAN1B1, MAN1C1, MAN2A1, MAN2A2, MGAT1, MGAT2, MGAT3, MGAT4A, MGAT4B, MGAT4C, MGAT4D, MGAT5, MGAT5B, MOGS, MPDU1, MPI, NAGPA, NPC1, NUDT14, NUS1, OGA, OGT, OST4, OSTC, PGM3, PLOD1, PLOD2, PLOD3, PMM1, PMM2, POC1B-GALNT4, POFUT1, POFUT2, POFUT3, POFUT4, POGLUT1, POGLUT2, POGLUT3, POMGNT1, POMGNT2, POMK, POMT1, POMT2, PSEN1, RFT1, RPN1, RPN2, RXYLT1, SERP1, SERP2, SLC35C1, SLC35H1, SLC39A8, SRD5A3, ST3GAL1, ST3GAL2, ST3GAL3, ST3GAL4, ST3GAL5, ST3GAL6, ST6GAL1, ST6GAL2, ST6GALNAC1, ST6GALNAC2, ST6GALNAC3, ST6GALNAC4, ST6GALNAC5, ST6GALNAC6, ST8SIA1, ST8SIA2, ST8SIA3, ST8SIA4, ST8SIA5, ST8SIA6, STT3A, STT3B, TET1, TET2, TET3, TMEM165, TMEM258, TMTC1, TMTC2, TMTC3, TMTC4, TRAK1, TRIP11, TUSC3, UBE2J1, UGGT1, UGGT2, VEGFB, XXYLT1
Column: mmc3.xlsx-S10-Table_S10_List_of_gene_names_involved_in_GO-16345566287-_glycosylation
Caption: Supporting Information 3

Genes (41): DRD1, HNF1A, PPARD, PPBP, RAB4B, SESN2, SLC23A1, SLC23A2, SLC23A3, SLC26A5, SLC27A1, SLC27A4, SLC2A1, SLC2A10, SLC2A11, SLC2A12, SLC2A14, SLC2A2, SLC2A3, SLC2A4, SLC2A5, SLC2A6, SLC2A7, SLC2A8, SLC2A9, SLC45A1, SLC45A3, SLC50A1, SLC5A1, SLC5A10, SLC5A11, SLC5A2, SLC5A3, SLC5A4, SLC5A9, SLC60A1, SLC60A2, SORT1, TRARG1, TSC1, ZDHHC7
Column: mmc3.xlsx-S11-Table_S11_List_of_gene_names_involved_in_GO-_16345637899-_monosaccharide_transport
Caption: Supporting Information 3

Genes (658): ABCA12, ADAM10, ADAM19, ADAM23, ADAM9, ADAMTS1, ADAMTS14, ADAMTS2, ADAMTS3, ADAMTS5, ADAMTS7, ADAMTSL1, ADAMTSL4, ADGRF5, ADGRG1, ADGRG2, ADGRL3, ADIRF, ADM, AFP, AGRN, AHSG, AJM1, ALB, ALKAL1, ANGPT1, ANGPTL2, ANGPTL6, ANPEP, ANXA1, APLP2, APOA1, APOA2, APOA5, APOB, APOC2, APOC3, APOE, APOL1, APP, AREG, ARMH4, ARSA, ARTN, ATF6, ATF6B, ATP6AP1, B2M, B3GALNT1, B3GALT6, B3GAT3, B3GNT9, B4GALNT3, B4GALT1, B4GALT3, B4GALT4, B4GALT5, BACE2, BAMBI, BCAN, BLTP2, BMP2, BMP3, BMP6, BMP7, BMPR1B, BOC, BPNT2, BSG, BST2, C11orf24, C1orf54, C1orf56, C5orf15, CA9, CALCA, CALCB, CALU, CANX, CCDC112, CCDC13, CCDC134, CCDC80, CCN2, CD164, CD164L2, CD276, CD33, CD44, CD55, CD59, CD70, CD74, CD99, CD99L2, CDC50A, CDCP1, CDH1, CDH13, CDH4, CDH7, CDON, CDSN, CEACAM6, CELSR1, CELSR2, CENPF, CGA, CGREF1, CHGB, CHRDL2, CHRM3, CHST10, CHST12, CHST14, CHST8, CHST9, CHSY1, CHSY3, CILP, CILP2, CKAP4, CLCC1, CLEC11A, CLEC2B, CLGN, CLN3, CLPTM1, CLSTN1, CLSTN3, CLU, CNPY3, COCH, COL12A1, COL14A1, COL17A1, COL18A1, COL19A1, COL1A1, COL1A2, COL26A1, COL3A1, COL4A2, COL5A2, COLGALT1, COXFA4L3, CP, CPD, CREB3L1, CREB3L4, CRELD2, CRIM1, CRLF1, CSF1, CSF2, CSPG5, CTSD, CUEDC2, CUL5, CUTA, CX3CL1, DAG1, DCBLD2, DDR1, DENND5A, DIPK1A, DIPK1B, DKK1, DLG5, DLK1, DMBT1, DMKN, DNAJC15, DNER, DPEP2, DPM3, DRAXIN, DSG3, DUT, DYM, EBP, ECM1, EDIL3, EDN1, EDN2, EDNRA, EFCAB14, EFEMP1, EFNA1, EFNB1, EFNB2, EGFL7, EGFLAM, EIF2AK3, EMC7, EMILIN1, EMILIN2, ENG, ENPP5, ENSA, ENTPD6, EPB41, EPCAM, EPS8, ERCC6L2, ERFE, ERGIC2, ERLEC1, ERLIN2, ERP44, EVI2B, EXTL3, F10, F11R, F2RL1, F5, FAM174A, FAM20C, FAM3A, FAM78A, FAS, FAT1, FAT2, FBLN2, FBLN5, FBLN7, FBN2, FCRLA, FGA, FGFBP1, FGFBP2, FGFBP3, FICD, FKBP10, FKBP11, FLRT3, FN1, FNDC1, FRAS1, FRRS1, FSTL1, FSTL4, FUS, FUT4, FUT8, FXYD5, FZD2, FZD6, FZD7, GAA, GAL, GALNT10, GALNT12, GALNT16, GALNT2, GALNT3, GALNT5, GALNT6, GASK1A, GASK1B, GDF11, GDF15, GFRA1, GFRA2, GHR, GINM1, GLCE, GLG1, GLT8D1, GLTPD2, GNAS, GNPTAB, GNPTG, GOLIM4, GOLM1, GOLM2, GP1BB, GPA33, GPC1, GPC3, GPC4, GPC6, GPR107, GPR108, GPR37, GRN, GRSF1, GSN, GXYLT1, GYPA, GYPB, HBEGF, HEG1, HEPH, HEXA, HILPDA, HLA-C, HLA-E, HRC, HS3ST3B1, HS6ST2, HS6ST3, HSP90B1, HSPA13, HSPA5, HSPG2, HYOU1, ICAM1, IGF2, IGFBP3, IGFBP4, IGFBP5, IGFBP6, IGFBP7, IGFBPL1, IGFN1, IGSF10, IL18BP, IL18R1, IL6R, INHBE, INSL4, ISM2, ITGA5, ITGB1, ITGB5, ITIH2, JAG1, KIAA0319L, KIAA1549L, KIAA2013, KIRREL1, KITLG, LACRT, LAMA3, LAMB1, LAMB3, LAMC1, LAMC2, LAMP1, LAMP2, LAMP3, LAYN, LDLR, LGALS3BP, LIFR, LIPG, LMAN1, LMBRD2, LNPEP, LOX, LPP, LRIG1, LRP1, LRP11, LRP1B, LRP2, LRP4, LRP8, LRPAP1, LRRC8D, LRRN1, LRRN4, LRSAM1, LSR, LTBP1, LTBP2, LTBP3, LTBP4, LTBR, LUZP2, LYPD3, LYPD6, LYPD6B, LYSMD3, MAGED2, MAMDC2, MAN1B1, MAN1C1, MAN2A1, MANEA, MANSC1, MATN2, MATN3, MBTPS1, MCAM, MCFD2, MDK, MEGF9, MESD, MET, METRN, METRNL, MFHAS1, MGAT1, MGAT2, MGAT4A, MGAT4B, MIA3, MINPP1, MMP14, MMP15, MMP28, MRC2, MUC1, MUC13, MUC16, MUC17, MUC20, MUC4, MUC5B, MXRA5, MYRF, NAXE, NCAM1, NDRG1, NECTIN1, NECTIN2, NENF, NFASC, NGF, NID1, NID2, NLGN1, NMB, NMU, NOP56, NOTCH2, NPDC1, NPNT, NPPC, NPTXR, NRG2, NRG3, NRP1, NRP2, NSG1, NTN1, NUCB1, NUCB2, OGA, OLFML2B, ORAI3, OS9, OSTN, P4HA1, P4HB, P4HTM, PAM, PAPLN, PARM1, PCDH11X, PCDHGC3, PCSK1, PCSK1N, PDE4DIP, PDGFB, PDIA3, PDIA4, PDLIM1, PDLIM7, PDPN, PGLYRP2, PI16, PIGX, PITHD1, PLA2G2A, PLAT, PLAU, PLP2, PLRG1, PLTP, PLXDC2, PLXNA1, PLXNA2, PLXNB1, PNRC1, PODXL, PODXL2, POFUT3, POFUT4, POGLUT3, POMGNT1, POMGNT2, POSTN, PPM1F, PRAP1, PRCP, PRG2, PRKCSH, PRNP, PROS1, PRRT3, PRRT4, PRSS23, PSAP, PTBP1, PTGFRN, PTHLH, PTPRC, PTPRG, PTPRJ, PTPRN2, PTPRZ1, PUS10, PXDN, QSOX1, QSOX2, RARRES2, RCN1, RELN, RGMB, ROBO1, ROR2, RPN1, RPRM, RTN4RL2, RUSC1, RXYLT1, S1PR1, SBSN, SCG3, SDC1, SDC2, SDC3, SDC4, SDF2L1, SDF4, SEC16A, SEC24B, SEL1L, SELPLG, SEMA3B, SEMA4D, SEMA6D, SERINC3, SERPINA3, SERPINA5, SERPING1, SEZ6, SEZ6L2, SIL1, SLC22A17, SLC22A23, SLC29A1, SLC2A12, SLC30A1, SLC38A10, SLC39A10, SLC39A5, SLC39A6, SLC39A9, SLCO4C1, SLIT3, SLITRK4, SLITRK5, SLITRK6, SLTM, SMOC1, SNCA, SNED1, SORCS2, SORL1, SPINT1, SPINT2, SPN, SPOCK1, SPOCK2, SPOCK3, SPON1, SPP1, SPRING1, SRCAP, SREBF1, SRPX, SRPX2, SSC5D, ST14, ST6GAL1, ST6GAL2, ST6GALNAC1, ST6GALNAC4, ST8SIA4, STAU1, STC1, STC2, STIMATE, SUMF2, SUN1, SUN2, SUPT5H, SUSD2, SUSD5, SYAP1, SYNE3, SYNGR2, TACSTD2, TAPBPL, TAX1BP1, TFF1, TFPI, TFRC, TGFBI, TGFBR1, TGFBR2, TGFBR3, TGOLN2, THBS1, THBS2, THSD4, TLL2, TM2D3, TMED10, TMEM132A, TMEM132E, TMEM154, TMEM165, TMEM201, TMEM263, TMSB10, TMTC3, TMUB1, TNFRSF10A, TNFRSF10B, TNFRSF14, TNFRSF1B, TNFRSF8, TNRC6B, TNXB, TOR1B, TP53I13, TPST1, TPST2, TRIL, TSKU, TXNDC5, UGGT1, ULBP3, UQCC3, UQCC4, VASN, VCAN, VEGFC, VGF, VLDLR, VSTM2B, VWA1, VWCE, WDR1, WDR74, XRCC1, XXYLT1, XYLT2, YIPF3, ZDHHC16, ZDHHC5, ZFPL1, ZNF469
Column: mmc3.xlsx-S12-Unnamed_2
Caption: Supporting Information 3

Genes (1416): ADNP, ADNP2, AEBP1, AFF3, AHR, AHRR, ALX1, ALX3, ALX4, ANHX, AP5Z1, AR, ARGFX, ARNT, ARNT2, ARX, ASCL1, ASCL2, ASCL3, ASCL4, ASCL5, ATF1, ATF2, ATF3, ATF4, ATF5, ATF6, ATF6B, ATF7, ATF7-NPFF, ATMIN, ATOH1, ATOH7, ATOH8, BACH1, BACH2, BARHL1, BARHL2, BARX1, BARX2, BATF, BATF2, BATF3, BBX, BCL11A, BCL11B, BCL6, BCL6B, BHLHA15, BHLHA9, BHLHE22, BHLHE23, BHLHE40, BHLHE41, BMAL1, BMAL2, BNC1, BNC2, BORCS8-MEF2B, BSX, CARF, CASZ1, CC2D1A, CC2D1B, CDC5L, CDX1, CDX2, CDX4, CEBPA, CEBPB, CEBPD, CEBPE, CEBPG, CIC, CLOCK, CPHXL, CREB1, CREB3, CREB3L1, CREB3L2, CREB3L3, CREB3L4, CREB5, CREBL2, CREBRF, CREBZF, CREM, CRX, CSRNP1, CSRNP2, CSRNP3, CTCF, CTCFL, CUX1, CUX2, DACH1, DACH2, DBP, DBX1, DBX2, DDIT3, DDN, DEAF1, DLX1, DLX2, DLX3, DLX4, DLX5, DLX6, DMBX1, DMRT1, DMRT2, DMRT3, DMRTA1, DMRTA2, DMRTB1, DMRTC1, DMRTC2, DMTF1, DPRX, DRGX, DUX1, DUX3, DUX4, DUX5, DUXA, DUXB, E2F1, E2F2, E2F3, E2F4, E2F5, E2F6, E2F7, E2F8, E4F1, EBF1, EBF2, EBF3, EBF4, EGR1, EGR2, EGR3, EGR4, EHF, ELF1, ELF2, ELF3, ELF4, ELF5, ELK1, ELK3, ELK4, EMX1, EMX2, EN1, EN2, ENO1, EOMES, EPAS1, ERF, ERFL, ERG, ESR1, ESR2, ESRRA, ESRRB, ESRRG, ESX1, ETS1, ETS2, ETV1, ETV2, ETV3, ETV3L, ETV4, ETV5, ETV6, ETV7, EVX1, EVX2, FERD3L, FEV, FEZF1, FEZF2, FIGLA, FLI1, FOS, FOSB, FOSL1, FOSL2, FOXA1, FOXA2, FOXA3, FOXB1, FOXB2, FOXC1, FOXC2, FOXD1, FOXD2, FOXD3, FOXD4, FOXD4L1, FOXD4L3, FOXD4L4, FOXD4L5, FOXD4L6, FOXE1, FOXE3, FOXF1, FOXF2, FOXG1, FOXH1, FOXI1, FOXI2, FOXI3, FOXJ1, FOXJ2, FOXJ3, FOXK1, FOXK2, FOXL1, FOXL2, FOXL3, FOXM1, FOXN1, FOXN2, FOXN3, FOXN4, FOXO1, FOXO3, FOXO3B, FOXO4, FOXO6, FOXP1, FOXP2, FOXP3, FOXP4, FOXQ1, FOXR1, FOXR2, FOXS1, GABPA, GATA1, GATA2, GATA3, GATA4, GATA5, GATA6, GBX1, GBX2, GCM1, GCM2, GFI1, GFI1B, GLI1, GLI2, GLI3, GLI4, GLIS1, GLIS2, GLIS3, GMEB1, GMEB2, GPBP1, GRHL1, GRHL2, GRHL3, GSC, GSC2, GSX1, GSX2, GTF2I, GTF2IRD1, GTF2IRD2, GTF2IRD2B, GZF1, HAND1, HAND2, HBP1, HDGF, HDX, HELT, HES1, HES2, HES3, HES4, HES5, HES6, HES7, HESX1, HEY1, HEY2, HEYL, HHEX, HIC1, HIC2, HIF1A, HIF3A, HINFP, HIVEP1, HIVEP2, HIVEP3, HLF, HLX, HMX1, HMX2, HMX3, HNF1A, HNF1B, HNF4A, HNF4G, HOMEZ, HOXA1, HOXA10, HOXA11, HOXA13, HOXA2, HOXA3, HOXA4, HOXA5, HOXA6, HOXA7, HOXA9, HOXB1, HOXB13, HOXB2, HOXB3, HOXB4, HOXB5, HOXB6, HOXB7, HOXB8, HOXB9, HOXC10, HOXC11, HOXC12, HOXC13, HOXC4, HOXC5, HOXC6, HOXC8, HOXC9, HOXD1, HOXD10, HOXD11, HOXD12, HOXD13, HOXD3, HOXD4, HOXD8, HOXD9, HSF1, HSF2, HSF4, HSF5, HSFX1, HSFX3, HSFX4, HSFY1, IKZF1, IKZF2, IKZF3, IKZF4, IKZF5, INSM1, INSM2, IRF1, IRF2, IRF3, IRF4, IRF5, IRF6, IRF7, IRF8, IRF9, IRX1, IRX2, IRX3, IRX4, IRX5, IRX6, ISL1, ISL2, ISX, JDP2, JPH2, JUN, JUNB, JUND, KCNIP3, KLF1, KLF10, KLF11, KLF12, KLF13, KLF14, KLF15, KLF16, KLF17, KLF18, KLF2, KLF3, KLF4, KLF5, KLF6, KLF7, KLF8, KLF9, LBX1, LBX2, LEF1, LEUTX, LHX1, LHX2, LHX3, LHX4, LHX5, LHX6, LHX8, LHX9, LITAF, LMX1A, LMX1B, LRRFIP1, LYL1, MAF, MAFA, MAFB, MAFF, MAFG, MAFK, MAX, MAZ, MECOM, MECP2, MEF2A, MEF2B, MEF2C, MEF2D, MEIS1, MEIS2, MEIS3, MEOX1, MEOX2, MESP1, MESP2, MGA, MITF, MIXL1, MKX, MLX, MLXIP, MLXIPL, MNT, MNX1, MSC, MSGN1, MSX1, MSX2, MTF1, MXD1, MXD3, MXD4, MXI1, MYB, MYBL1, MYBL2, MYC, MYCL, MYCN, MYF5, MYF6, MYNN, MYOD1, MYOG, MYPOP, MYRF, MYRFL, MYT1, MYT1L, MZF1, NACC1, NACC2, NANOG, NANOGP8, NDN, NEUROD1, NEUROD2, NEUROD4, NEUROD6, NEUROG1, NEUROG2, NEUROG3, NFAT5, NFATC1, NFATC2, NFATC3, NFATC4, NFE2, NFE2L1, NFE2L2, NFE2L3, NFIA, NFIB, NFIC, NFIL3, NFILZ, NFIX, NFKB1, NFKB2, NFX1, NFXL1, NFYA, NFYB, NFYC, NHLH1, NHLH2, NKRF, NKX1-1, NKX1-2, NKX2-1, NKX2-2, NKX2-3, NKX2-4, NKX2-5, NKX2-6, NKX2-8, NKX3-1, NKX3-2, NKX6-1, NKX6-2, NKX6-3, NOBOX, NOTO, NPAS1, NPAS2, NPAS3, NPAS4, NR1D1, NR1D2, NR1H2, NR1H3, NR1H4, NR1I2, NR1I3, NR2C1, NR2C2, NR2E1, NR2E3, NR2F1, NR2F2, NR2F6, NR3C1, NR3C2, NR4A1, NR4A2, NR4A3, NR5A1, NR5A2, NR6A1, NRF1, NRL, OLIG1, OLIG2, OLIG3, ONECUT1, ONECUT2, ONECUT3, OSR1, OSR2, OTP, OTX1, OTX2, OVOL1, OVOL2, OVOL3, PASD1, PATZ1, PAX1, PAX2, PAX3, PAX4, PAX5, PAX6, PAX7, PAX8, PAX9, PBX1, PBX2, PBX3, PBX4, PCBP1, PDX1, PEG3, PGBD1, PGR, PHOX2A, PHOX2B, PIK3R1, PITX1, PITX2, PITX3, PKNOX1, PKNOX2, PLAG1, PLAGL1, PLAGL2, PLSCR1, POU1F1, POU2F1, POU2F2, POU2F3, POU3F1, POU3F2, POU3F3, POU3F4, POU4F1, POU4F2, POU4F3, POU5F1, POU5F1B, POU5F2, POU6F1, POU6F2, PPARA, PPARD, PPARG, PRAM1, PRDM1, PRDM15, PRDM16, PRDM2, PRDM4, PRDM5, PROP1, PROX1, PROX2, PRRX1, PRRX2, PTF1A, PURA, PURB, PURG, RARA, RARB, RARG, RAX, RAX2, RBAK, RBPJ, RBPJL, REL, RELA, RELB, REST, RFX1, RFX2, RFX3, RFX4, RFX5, RFX6, RFX7, RFX8, RFXANK, RFXAP, RHOXF1, RHOXF2, RHOXF2B, RLF, RORA, RORB, RORC, RREB1, RUNX1, RUNX2, RUNX3, RXRA, RXRB, RXRG, SALL1, SALL2, SALL3, SALL4, SATB1, SATB2, SCRT1, SCRT2, SCX, SHOX, SHOX2, SIM1, SIM2, SIX1, SIX2, SIX3, SIX4, SIX5, SIX6, SKI, SKIL, SKOR1, SKOR2, SLC2A4RG, SMAD1, SMAD2, SMAD3, SMAD4, SMAD5, SMAD9, SNAI1, SNAI2, SNAI3, SOHLH1, SOHLH2, SOX1, SOX10, SOX11, SOX12, SOX13, SOX14, SOX15, SOX17, SOX18, SOX2, SOX21, SOX3, SOX30, SOX4, SOX5, SOX6, SOX7, SOX8, SOX9, SP1, SP100, SP110, SP140, SP140L, SP2, SP3, SP4, SP5, SP6, SP7, SP8, SP9, SPDEF, SPI1, SPIB, SPIC, SPZ1, SREBF1, SREBF2, SRF, SRY, ST18, STAT1, STAT2, STAT3, STAT4, STAT5A, STAT5B, STAT6, STOX1, STOX2, TAL1, TAL2, TBR1, TBX1, TBX10, TBX15, TBX18, TBX19, TBX2, TBX20, TBX21, TBX22, TBX3, TBX4, TBX5, TBX6, TBXT, TCF12, TCF15, TCF21, TCF23, TCF24, TCF3, TCF4, TCF7, TCF7L1, TCF7L2, TCFL5, TEAD1, TEAD2, TEAD3, TEAD4, TEF, TFAM, TFAP2A, TFAP2B, TFAP2C, TFAP2D, TFAP2E, TFAP4, TFB1M, TFB2M, TFCP2, TFCP2L1, TFDP1, TFDP2, TFDP3, TFE3, TFEB, TFEC, TGIF1, TGIF2, TGIF2LX, TGIF2LY, THAP1, THAP11, THRA, THRB, TLX1, TLX2, TLX3, TP53, TP63, TP73, TPRX1, TRPS1, TSHZ1, TSHZ2, TSHZ3, TSTD1, TWIST1, TWIST2, UBP1, UNCX, USF1, USF2, USF3, VAX1, VAX2, VDR, VENTX, VEZF1, VSX1, VSX2, WIZ, WT1, XBP1, YY1, YY2, ZBED1, ZBED2, ZBED3, ZBED4, ZBED6, ZBTB1, ZBTB10, ZBTB11, ZBTB12, ZBTB14, ZBTB16, ZBTB17, ZBTB18, ZBTB2, ZBTB20, ZBTB21, ZBTB22, ZBTB24, ZBTB25, ZBTB26, ZBTB3, ZBTB32, ZBTB33, ZBTB34, ZBTB35, ZBTB37, ZBTB38, ZBTB39, ZBTB4, ZBTB40, ZBTB41, ZBTB42, ZBTB43, ZBTB45, ZBTB46, ZBTB47, ZBTB48, ZBTB49, ZBTB5, ZBTB6, ZBTB7A, ZBTB7B, ZBTB7C, ZBTB8A, ZBTB8B, ZC3H8, ZEB1, ZEB2, ZFAT, ZFHX2, ZFHX3, ZFHX4, ZFP1, ZFP14, ZFP2, ZFP28, ZFP3, ZFP30, ZFP37, ZFP41, ZFP42, ZFP57, ZFP62, ZFP69, ZFP69B, ZFP82, ZFP90, ZFP92, ZFX, ZFY, ZGLP1, ZGPAT, ZHX1, ZHX2, ZHX3, ZIC1, ZIC2, ZIC3, ZIC4, ZIC5, ZIK1, ZIM2, ZIM3, ZKSCAN1, ZKSCAN2, ZKSCAN3, ZKSCAN4, ZKSCAN5, ZKSCAN7, ZKSCAN8, ZNF10, ZNF100, ZNF101, ZNF107, ZNF112, ZNF114, ZNF117, ZNF12, ZNF121, ZNF124, ZNF132, ZNF133, ZNF134, ZNF135, ZNF136, ZNF138, ZNF14, ZNF140, ZNF141, ZNF142, ZNF143, ZNF146, ZNF148, ZNF154, ZNF155, ZNF157, ZNF16, ZNF160, ZNF165, ZNF169, ZNF17, ZNF174, ZNF175, ZNF177, ZNF18, ZNF180, ZNF181, ZNF182, ZNF184, ZNF189, ZNF19, ZNF195, ZNF197, ZNF2, ZNF20, ZNF202, ZNF205, ZNF208, ZNF211, ZNF212, ZNF213, ZNF214, ZNF215, ZNF217, ZNF219, ZNF22, ZNF221, ZNF222, ZNF223, ZNF224, ZNF225, ZNF226, ZNF227, ZNF229, ZNF23, ZNF230, ZNF232, ZNF233, ZNF234, ZNF235, ZNF236, ZNF239, ZNF24, ZNF248, ZNF25, ZNF250, ZNF251, ZNF253, ZNF254, ZNF256, ZNF257, ZNF26, ZNF260, ZNF263, ZNF264, ZNF266, ZNF267, ZNF268, ZNF273, ZNF274, ZNF275, ZNF28, ZNF280A, ZNF280B, ZNF280C, ZNF280D, ZNF281, ZNF282, ZNF283, ZNF284, ZNF285, ZNF286A, ZNF287, ZNF292, ZNF296, ZNF3, ZNF30, ZNF300, ZNF302, ZNF304, ZNF311, ZNF316, ZNF317, ZNF319, ZNF32, ZNF320, ZNF322, ZNF324, ZNF324B, ZNF329, ZNF331, ZNF333, ZNF334, ZNF337, ZNF33A, ZNF33B, ZNF34, ZNF341, ZNF343, ZNF345, ZNF347, ZNF35, ZNF350, ZNF354A, ZNF354B, ZNF354C, ZNF358, ZNF362, ZNF366, ZNF367, ZNF37A, ZNF382, ZNF383, ZNF384, ZNF391, ZNF394, ZNF395, ZNF396, ZNF397, ZNF398, ZNF404, ZNF408, ZNF41, ZNF415, ZNF416, ZNF417, ZNF418, ZNF419, ZNF420, ZNF423, ZNF425, ZNF426, ZNF429, ZNF43, ZNF430, ZNF431, ZNF432, ZNF433, ZNF436, ZNF438, ZNF439, ZNF44, ZNF440, ZNF441, ZNF442, ZNF443, ZNF444, ZNF445, ZNF446, ZNF449, ZNF45, ZNF454, ZNF460, ZNF461, ZNF467, ZNF468, ZNF470, ZNF471, ZNF473, ZNF479, ZNF48, ZNF480, ZNF483, ZNF484, ZNF485, ZNF486, ZNF487, ZNF490, ZNF491, ZNF492, ZNF493, ZNF496, ZNF497, ZNF500, ZNF501, ZNF502, ZNF506, ZNF510, ZNF512B, ZNF514, ZNF516, ZNF517, ZNF518A, ZNF518B, ZNF519, ZNF521, ZNF524, ZNF525, ZNF526, ZNF527, ZNF528, ZNF529, ZNF530, ZNF534, ZNF536, ZNF540, ZNF543, ZNF544, ZNF546, ZNF547, ZNF548, ZNF549, ZNF550, ZNF551, ZNF552, ZNF554, ZNF555, ZNF556, ZNF557, ZNF558, ZNF559, ZNF560, ZNF561, ZNF562, ZNF563, ZNF564, ZNF565, ZNF566, ZNF567, ZNF568, ZNF569, ZNF57, ZNF570, ZNF571, ZNF572, ZNF573, ZNF574, ZNF575, ZNF576, ZNF577, ZNF578, ZNF579, ZNF580, ZNF581, ZNF582, ZNF583, ZNF584, ZNF585A, ZNF585B, ZNF586, ZNF587, ZNF587B, ZNF589, ZNF594, ZNF595, ZNF596, ZNF597, ZNF599, ZNF600, ZNF605, ZNF606, ZNF607, ZNF610, ZNF611, ZNF613, ZNF614, ZNF615, ZNF616, ZNF618, ZNF619, ZNF620, ZNF621, ZNF623, ZNF624, ZNF625, ZNF626, ZNF627, ZNF628, ZNF629, ZNF630, ZNF639, ZNF641, ZNF644, ZNF646, ZNF648, ZNF649, ZNF652, ZNF654, ZNF655, ZNF658, ZNF66, ZNF660, ZNF662, ZNF664, ZNF665, ZNF667, ZNF668, ZNF669, ZNF670, ZNF671, ZNF672, ZNF674, ZNF675, ZNF676, ZNF677, ZNF678, ZNF679, ZNF680, ZNF681, ZNF682, ZNF683, ZNF684, ZNF688, ZNF689, ZNF69, ZNF691, ZNF692, ZNF695, ZNF696, ZNF697, ZNF699, ZNF7, ZNF70, ZNF700, ZNF701, ZNF704, ZNF705A, ZNF705B, ZNF705D, ZNF705G, ZNF707, ZNF708, ZNF709, ZNF71, ZNF710, ZNF711, ZNF713, ZNF714, ZNF716, ZNF717, ZNF718, ZNF721, ZNF723, ZNF724, ZNF726, ZNF727, ZNF728, ZNF729, ZNF730, ZNF732, ZNF735, ZNF736, ZNF737, ZNF74, ZNF740, ZNF746, ZNF749, ZNF750, ZNF75A, ZNF75D, ZNF76, ZNF761, ZNF763, ZNF764, ZNF765, ZNF768, ZNF77, ZNF770, ZNF771, ZNF772, ZNF773, ZNF774, ZNF775, ZNF776, ZNF777, ZNF778, ZNF780A, ZNF780B, ZNF782, ZNF783, ZNF784, ZNF785, ZNF786, ZNF787, ZNF789, ZNF79, ZNF790, ZNF791, ZNF792, ZNF793, ZNF799, ZNF8, ZNF80, ZNF805, ZNF808, ZNF81, ZNF813, ZNF814, ZNF816, ZNF821, ZNF823, ZNF829, ZNF83, ZNF835, ZNF836, ZNF837, ZNF84, ZNF841, ZNF844, ZNF845, ZNF846, ZNF85, ZNF850, ZNF852, ZNF853, ZNF860, ZNF865, ZNF875, ZNF878, ZNF879, ZNF880, ZNF883, ZNF888, ZNF891, ZNF90, ZNF91, ZNF92, ZNF93, ZNF98, ZNF99, ZSCAN1, ZSCAN10, ZSCAN12, ZSCAN16, ZSCAN18, ZSCAN2, ZSCAN20, ZSCAN21, ZSCAN22, ZSCAN23, ZSCAN25, ZSCAN26, ZSCAN29, ZSCAN30, ZSCAN31, ZSCAN32, ZSCAN4, ZSCAN5A, ZSCAN5B, ZSCAN5C, ZSCAN9
Column: mmc3.xlsx-S13-Table_S13_List_of_gene_names_involved_in_GO-_16359370783-_DNA_binding_transcription_factor_activity
Caption: Supporting Information 3

Paper: PMC9999233 (part 2 of 2)
